Paper: PMC10363146 (part 8 of 27)
Source: Rummagene, which extracts columns of genes from supplementary tables. Genes are given as human symbols even where the study used another organism, and not in the table's order.

Column: 41598_2023_38681_MOESM1_ESM.pdf-367-AQP3
Caption: statistically significant increase of Myc in normal compared to tumour tissue (Supplementary file, Fig. **S1**)  Supplementary Information
Genes (24): ARSI BTBD8 CARTPT CDC42EP3 CDC7 CHST1 CYFIP1 DNAJA1 ENC1 FAIM FMO3 FRMD4A GNG13 HTR1B ITIH4 KIF26A LPL MYORG RSPH9 SCPEP1 SLC2A14 TINAGL1 TUT7 ZNF484

Column: 41598_2023_38681_MOESM1_ESM.pdf-367-CCDC52
Caption: statistically significant increase of Myc in normal compared to tumour tissue (Supplementary file, Fig. **S1**)  Supplementary Information
Genes (24): AOC3 ASGR1 CNGB1 CRIP3 CXCL16 FBXO32 FPR1 GHR GP1BA GREB1 HCLS1 HLA-DPB1 LFNG LGI4 LRRC42 MAT2A MYOZ3 PHC3 SLC2A3 SNX4 SORD TMEM167B YIPF1 ZNF256

Column: 41598_2023_38681_MOESM1_ESM.pdf-367-EPHX4
Caption: statistically significant increase of Myc in normal compared to tumour tissue (Supplementary file, Fig. **S1**)  Supplementary Information
Genes (23): BCOR BNIP3L CD33 COL13A1 CSPG4 DOC2B KCNJ5 KLHL33 LAMC2 MCF2L2 MDK MFAP2 MTSS1 OLFML1 PADI1 PNMA5 RAB6B RAB7A SLC27A3 SLC5A3 SPOCD1 SYNCRIP ZNF469

Column: 41598_2023_38681_MOESM1_ESM.pdf-367-GPNMB
Caption: statistically significant increase of Myc in normal compared to tumour tissue (Supplementary file, Fig. **S1**)  Supplementary Information
Genes (24): ARHGAP17 ARHGAP45 C4orf51 CATSPERG CCKBR CHAF1B CP DCST1 FKTN IL1RN IQCB1 ITPRIP KDM6B LAMP3 LRIG2 PARP9 PPFIBP1 RASAL2 SAA4 SIK1 TLR4 TMC6 TMC8 ZNF572

Column: 41598_2023_38681_MOESM1_ESM.pdf-367-LRRCC1
Caption: statistically significant increase of Myc in normal compared to tumour tissue (Supplementary file, Fig. **S1**)  Supplementary Information
Genes (26): ADAP2 AHDC1 CKS2 CPA3 EXPH5 GBGT1 GRN IL34 LRRC37A2 MEF2D MYO1C NSUN3 OLFML2A PABIR1 PABPC3 PCM1 PDE4B PIK3R5 RAB2A SOCS3 TMEM176B TUBA1A TYW2 URB2 WWTR1 ZNF883

Column: 41598_2023_38681_MOESM1_ESM.pdf-367-NAGLU
Caption: statistically significant increase of Myc in normal compared to tumour tissue (Supplementary file, Fig. **S1**)  Supplementary Information
Genes (25): ADAM15 ARK2C COMMD2 DCAF1 DLX1 ECPAS HOATZ HSD17B6 IL13RA1 IL16 INVS MYL3 NOL8 PHLDA2 PLPP6 PRPF38B RAB32 RALGDS SLA UBR5 ZFP69B ZNF281 ZNF436 ZNF676 ZW10

Column: 41598_2023_38681_MOESM1_ESM.pdf-367-PSMD11
Caption: statistically significant increase of Myc in normal compared to tumour tissue (Supplementary file, Fig. **S1**)  Supplementary Information
Genes (24): ADAMTS15 ADRA1A CCL16 CHAT CLDN7 CTSG FUT7 GDPD5 GON4L GPATCH2L IPO7 KNDC1 NXN PDLIM7 PPIL1 PRG2 RYR2 SLC39A11 SOWAHC SOX5 TREML2 VIT ZFAT ZMYND15

Column: 41598_2023_38681_MOESM1_ESM.pdf-368-DPPA4
Caption: statistically significant increase of Myc in normal compared to tumour tissue (Supplementary file, Fig. **S1**)  Supplementary Information
Genes (24): ARMC8 CC2D2B CHST15 CYRIA DEFA4 EPB41 HOOK1 IL17F KIF3C KPNA4 LHX6 LTBP1 LUM MGAT3 NEK4 P2RX1 POU6F2 PTGIS RAB27A SLC16A6 SLC1A3 TJP2 ZBTB11 ZNF471

Column: 41598_2023_38681_MOESM1_ESM.pdf-368-C6orf227
Caption: statistically significant increase of Myc in normal compared to tumour tissue (Supplementary file, Fig. **S1**)  Supplementary Information
Genes (25): ANO1 C1RL CAPN8 CBLL2 CCDC191 CCDC80 CDC26 DPH6 ELOVL4 FCHSD2 FOXN2 GNAI2 IFNK KRT1 MYBPC2 PIGA PLAU PRMT2IP RHBDL2 SLC12A8 SRL SULT1B1 TMOD2 TPM4 TYW1B

Column: 41598_2023_38681_MOESM1_ESM.pdf-368-C6orf138
Caption: statistically significant increase of Myc in normal compared to tumour tissue (Supplementary file, Fig. **S1**)  Supplementary Information
Genes (24): ADGB ARHGAP44 BAG4 CBX2 CCL8 CERCAM CIITA CNTNAP1 DGKA DNAH1 EGFL6 FAM78A GOLGB1 GSN KIF7 OBP2B OR13J1 PSG4 RBM12 RIN1 STRBP TMEM132E TMEM233 ZNF470

Column: 41598_2023_38681_MOESM1_ESM.pdf-368-STK3
Caption: statistically significant increase of Myc in normal compared to tumour tissue (Supplementary file, Fig. **S1**)  Supplementary Information
Genes (24): ADAMTS6 CACNA1F CCNP FCAR GPR160 ITIH1 LXN MTCP1 MTF2 MYH9 RBMS3 RGS13 RGS7BP SAA2 SH3RF3 SIGLEC6 SLC2A5 SPSB1 TAF2 TMEM44 TUBB2B VLDLR WNK2 ZNF347

Column: 41598_2023_38681_MOESM1_ESM.pdf-368-TET3
Caption: statistically significant increase of Myc in normal compared to tumour tissue (Supplementary file, Fig. **S1**)  Supplementary Information
Genes (24): ATG3 BMP2K CD79B CHSY3 CSRP1 FAM131B GAPVD1 IGFALS IL22RA1 LMTK1 MYEOV NFATC1 NT5C1B NTRK2 PAK1IP1 PALMD PPP1R14A PSG3 SERPINA9 SLC9A1 SYNJ2 TBC1D23 TOPBP1 ZNF229

Column: 41598_2023_38681_MOESM1_ESM.pdf-368-IL10RA
Caption: statistically significant increase of Myc in normal compared to tumour tissue (Supplementary file, Fig. **S1**)  Supplementary Information
Genes (24): APPL1 CD300C CHMP4C CHRD COX6B2 CYP1B1 CYP4B1 DAGLA ECM1 GLI3 HACD2 HTRA3 IBSP IMPG1 KCNMB1 PKD2L1 PSG5 PTGFRN RASSF3 SERPIND1 SERPINE1 STAG3 TBXA2R WASHC5

Column: 41598_2023_38681_MOESM1_ESM.pdf-368-PRND
Caption: statistically significant increase of Myc in normal compared to tumour tissue (Supplementary file, Fig. **S1**)  Supplementary Information
Genes (23): ANKRD26 BFSP2 CEL CTTNBP2NL DEFB1 EMILIN1 ENTPD2 FNDC1 GFI1 GPR183 HDGFL3 IGFBP2 KASH5 KIAA1755 NAA50 OR11H4 QNG1 RYBP SFRP1 SYTL1 TADA2A TEX10 TMEM119

Column: 41598_2023_38681_MOESM1_ESM.pdf-368-PTPN2
Caption: statistically significant increase of Myc in normal compared to tumour tissue (Supplementary file, Fig. **S1**)  Supplementary Information
Genes (25): ACRBP ARID1B ARMC1 CORO2A EMP2 FAM76B GGT5 GNB4 GPRC5A GSR KLHL6 KYAT3 MCMBP MOCS1 MS4A3 MTMR4 NR5A1 SERPINH1 SLC31A1 SNAI1 SPTBN1 SRSF2 TLX2 TMPRSS4 UGCG

Column: 41598_2023_38681_MOESM1_ESM.pdf-368-SLC45A3
Caption: statistically significant increase of Myc in normal compared to tumour tissue (Supplementary file, Fig. **S1**)  Supplementary Information
Genes (24): ALDH1B1 APOLD1 ASPN CAPN14 CXCR4 DBX1 DCAF10 EFCC1 FHL5 GOLGA7 ITGA7 LHFPL6 MAP7D1 MTUS1 MYO9B PGAP2 PLXDC1 PRICKLE2 RABL3 TMEM130 TMEM65 TPSAB1 WNT9A ZNF782

Column: 41598_2023_38681_MOESM1_ESM.pdf-368-MFAP5
Caption: statistically significant increase of Myc in normal compared to tumour tissue (Supplementary file, Fig. **S1**)  Supplementary Information
Genes (24): CCL18 CDH6 CDV3 CNOT12 ELF4 FBN2 H1-0 HTRA4 KDM4C KRT5 LINGO3 MCTS2 MMP7 MXRA8 MYH3 MYO5C NCR3LG1 NOL4L PHF20L1 PLA2G2D RNF20 SAPCD1 SOBP TNFRSF11A

Column: 41598_2023_38681_MOESM1_ESM.pdf-369-Unnamed_0
Caption: statistically significant increase of Myc in normal compared to tumour tissue (Supplementary file, Fig. **S1**)  Supplementary Information
Genes (10): ACTG2 DLGAP2 FAM180A GTPBP2 NFX1 PEAR1 PSIP1 SLC6A1 TTYH2 UBASH3A

Column: 41598_2023_38681_MOESM1_ESM.pdf-369-TTF1
Caption: statistically significant increase of Myc in normal compared to tumour tissue (Supplementary file, Fig. **S1**)  Supplementary Information
Genes (26): APOL4 B4GALT6 CLEC5A EFTUD2 ELN GPR50 HSPG2 IL24 INKA2 IZUMO1 MYH11 NBPF3 NID1 NOM1 PODN POU2F2 PTPN22 SARM1 SEC22A SIRPD STEAP3 TNFRSF17 TRAM2 TSC22D2 UGT2B4 ZNF135

Column: 41598_2023_38681_MOESM1_ESM.pdf-369-FXYD1
Caption: statistically significant increase of Myc in normal compared to tumour tissue (Supplementary file, Fig. **S1**)  Supplementary Information
Genes (24): AKNA ARHGAP15 ART5 CATSPER1 CD28 CNN3 ERICH6 FNDC3B GASK1A HTR1F JAG2 LEP NCF1 NECTIN4 NKD1 NSG1 PAPPA PDCD10 PGS1 R3HCC1L SLC24A3 TFEC TIMP1 TLNRD1

Column: 41598_2023_38681_MOESM1_ESM.pdf-369-PTP4A3
Caption: statistically significant increase of Myc in normal compared to tumour tissue (Supplementary file, Fig. **S1**)  Supplementary Information
Genes (25): ADAM10 ADGRA2 ARAP3 B4GALT4 BZW2 C3orf52 CALB2 COL14A1 COL1A2 CTNNAL1 IFI16 KSR2 LDB3 LSAMP MAP3K12 MMP14 NFYA PADI2 PLAA PRRT4 RAB42 SMC5 STRA6 TREML4 VCPIP1

Column: 41598_2023_38681_MOESM1_ESM.pdf-369-FOXF2
Caption: statistically significant increase of Myc in normal compared to tumour tissue (Supplementary file, Fig. **S1**)  Supplementary Information
Genes (24): ASB11 ATF3 C1QB CCDC171 CD44 COL4A2 DCP1A EDIL3 EIF5A2 FAM117A GSDME HAUS6 HSPB6 MST1R MYO7B NRXN2 RHEX RHPN2 S100B SERPINF1 SH2D6 SMTNL1 TATDN1 ZNF681

Column: 41598_2023_38681_MOESM1_ESM.pdf-369-CSTA
Caption: statistically significant increase of Myc in normal compared to tumour tissue (Supplementary file, Fig. **S1**)  Supplementary Information
Genes (26): ADAMTS10 AGPAT4 APOC2 C1QTNF1 CACNA1I ERICH1 GALNTL6 HDC HECW2 HIP1 HLA-DMA IL10RB LOC728392 NLRP12 NOTCH3 OSBPL11 PCDH17 PDE3A PRRX1 PRSS35 PRTFDC1 PTCRA RB1CC1 SYTL2 TASOR TCP11L1

Column: 41598_2023_38681_MOESM1_ESM.pdf-369-LRRK1
Caption: statistically significant increase of Myc in normal compared to tumour tissue (Supplementary file, Fig. **S1**)  Supplementary Information
Genes (25): ACP5 CANT1 COXFA4L3 ECEL1 GALNT5 GJC1 GPR143 IGSF10 KRTAP5-4 MNMIP1 MT3 NLRP8 PCDHB3 PKP1 PLPPR4 RAD23B RASA2 RMP64 SNX16 TCF7 TIPARP TMEM200B TNNT3 VPS25 ZNF382

Column: 41598_2023_38681_MOESM1_ESM.pdf-369-SRPX2
Caption: statistically significant increase of Myc in normal compared to tumour tissue (Supplementary file, Fig. **S1**)  Supplementary Information
Genes (24): BST1 CASQ2 CD82 COL6A3 CPXM1 CTSA GATA1 HILPDA KCNQ4 KRT17 KRTAP1-5 MCUB MEIS3 OR4F21 OSR2 PGM2 PHLDB1 PLXND1 ROBO1 ROBO2 SNX30 SPAG1 TPM2 WFDC1

Column: 41598_2023_38681_MOESM1_ESM.pdf-369-LTBP4
Caption: statistically significant increase of Myc in normal compared to tumour tissue (Supplementary file, Fig. **S1**)  Supplementary Information
Genes (23): ABTB1 B4GALT1 CSF1 DCLK3 DLX2 DOP1B ECM2 ERICH3 FCGR2A GPR161 GPR176 HLA-DMB ISLR MYOCD PPM1J PRKD3 RAC3 SSTR2 SV2A SYT13 TM6SF1 TNFAIP6 VWA7

Column: 41598_2023_38681_MOESM1_ESM.pdf-369-RPGRIP1
Caption: statistically significant increase of Myc in normal compared to tumour tissue (Supplementary file, Fig. **S1**)  Supplementary Information
Genes (22): ACTG1 CNTN2 CSDC2 DCAF12 FCRL4 FOXO3 GMEB1 LILRA2 MFSD11 MYO6 NAV2 NPDC1 PIK3CD PITPNC1 POMK SNRK SPARC STAT5A SYNE3 UBAP2 UBXN2B ZNF813

Column: 41598_2023_38681_MOESM1_ESM.pdf-369-GNG10
Caption: statistically significant increase of Myc in normal compared to tumour tissue (Supplementary file, Fig. **S1**)  Supplementary Information
Genes (12): CYB5R2 DDI2 FAM120A FOXO3B GMPS GTF3C4 MS4A2 MYOM1 NAA35 SH3PXD2A TSR1 ZNG1F

Column: 41598_2023_38681_MOESM1_ESM.pdf-370-DDN
Caption: statistically significant increase of Myc in normal compared to tumour tissue (Supplementary file, Fig. **S1**)  Supplementary Information
Genes (26): BMX C8orf58 CPA1 CTPS1 CTR9 EDNRA GYPC HCK HHATL IL4R MRPL3 MYO1G OIT3 OPN4 PRPH2 PRR29 PSMD11 PTGIR RAD21 SIGLEC5 SLA TERF1 TMEM132A TSPAN5 TYMP URB2

Column: 41598_2023_38681_MOESM1_ESM.pdf-370-ARPP19
Caption: statistically significant increase of Myc in normal compared to tumour tissue (Supplementary file, Fig. **S1**)  Supplementary Information
Genes (25): ART1 CEP85L CMTM3 CRTAM DENND6A EXOC3L4 FYTTD1 HLA-DOB IL1A ITGAM LACTB2 LAIR1 NFATC2 NUBPL PODNL1 RAPGEF5 RNF32 RTN4RL2 SKOR1 SLC29A1 SOWAHC SYNE3 TMF1 TNFRSF1B ZNF281

Column: 41598_2023_38681_MOESM1_ESM.pdf-370-DCAF13
Caption: statistically significant increase of Myc in normal compared to tumour tissue (Supplementary file, Fig. **S1**)  Supplementary Information
Genes (24): ANKRD34B ANPEP CEACAM21 CSF2RB DENND4C IGDCC3 LTC4S MAK16 MYADM NCBP2 NXPE4 PALM2AKAP2 PDGFA PRG2 RARG RPL22L1 SLAMF9 SMC2 SMIM43 TINF2 TNFRSF8 XKR9 XKRX XPA

Column: 41598_2023_38681_MOESM1_ESM.pdf-370-FBXO5
Caption: statistically significant increase of Myc in normal compared to tumour tissue (Supplementary file, Fig. **S1**)  Supplementary Information
Genes (26): ADIRF ALDH3B1 BATF3 CXCL8 DICER1 FUT4 GHR GJA8 GUCY1A1 HLA-DPB1 KIF26A LBX2 MAP3K6 NAA15 PNOC RGP1 RNF168 SBF2 SLC9A9 SMC4 TSKU UMODL1 VAV1 WNT7A ZBTB10 ZDHHC21

Column: 41598_2023_38681_MOESM1_ESM.pdf-370-FMN1
Caption: statistically significant increase of Myc in normal compared to tumour tissue (Supplementary file, Fig. **S1**)  Supplementary Information
Genes (24): ATP13A3 CAPZA1 CC2D2B DCUN1D1 DTX3L FXYD5 GNG13 GRIN1 LRIG2 LRRC75A MRPS22 MSC OLFML1 PLXNA2 SLC7A7 SMURF2 SSUH2 TMCC1 UNC13D VIM VMO1 ZC3HAV1L ZNF623 ZNF91

Column: 41598_2023_38681_MOESM1_ESM.pdf-370-LRCH3
Caption: statistically significant increase of Myc in normal compared to tumour tissue (Supplementary file, Fig. **S1**)  Supplementary Information
Genes (26): ABCG4 AFAP1L2 AQP3 ASGR1 CASP14 CD1C DNAJA1 DUSP7 EIF4G2 ENC1 EPHB2 FBXO45 HLA-G MARVELD1 MCF2L2 MS4A6A MTMR7 MYCT1 NRG2 PRKDC TMC8 TMEM176A TOPORS WNT5B ZDHHC23 ZNF525

Column: 41598_2023_38681_MOESM1_ESM.pdf-370-MTMR9
Caption: statistically significant increase of Myc in normal compared to tumour tissue (Supplementary file, Fig. **S1**)  Supplementary Information
Genes (25): ADM2 AKAP1 CATSPERG DHH EFHC2 EPHX4 FAR2 GOLGA6A HES2 HRC IGF2 ITIH3 LFNG LRRC37A METTL21C OLFML2A OXR1 PLAAT3 PLN SLFN11 UBE2J1 ZBTB26 ZDHHC13 ZNF704 ZNF883

Column: 41598_2023_38681_MOESM1_ESM.pdf-370-ARL13B
Caption: statistically significant increase of Myc in normal compared to tumour tissue (Supplementary file, Fig. **S1**)  Supplementary Information
Genes (23): ACER3 ADIPOQ ANKRD30BL CHSY1 DEFA1B EVI2A FIBCD1 GBGT1 GPNMB IRAK3 LGI4 MYL3 NES PHLDA2 RABGAP1 RCSD1 SH3PXD2B SLC22A3 SLC43A1 SLC5A3 SSMEM1 TUBA1A ZNF121

Column: 41598_2023_38681_MOESM1_ESM.pdf-370-C15orf21
Caption: statistically significant increase of Myc in normal compared to tumour tissue (Supplementary file, Fig. **S1**)  Supplementary Information
Genes (24): ARHGEF3 ATP2A3 AVPR2 B3GNT5 BSPRY CALY CHAT COL5A3 CRIP1 DCST1 DOK1 EIF3H IL16 LRRCC1 MCOLN2 MFSD1 PAGE2B PLK5 PSG6 RASAL2 RYR2 SLC37A2 SLC43A3 SVIL

Column: 41598_2023_38681_MOESM1_ESM.pdf-370-HAVCR2
Caption: statistically significant increase of Myc in normal compared to tumour tissue (Supplementary file, Fig. **S1**)  Supplementary Information
Genes (24): BEST4 BTK C5AR1 CDSN CMYA5 CRISPLD2 CXCR3 DEFB103B GATA6 GTF2E1 HPGDS IL17RD KCNT2 NAGLU PABIR1 PDLIM1 PDLIM7 PGRMC2 PRKCH SH3GL2 SIGLEC7 SP1 TM6SF2 TNFRSF19

Column: 41598_2023_38681_MOESM1_ESM.pdf-371-EXPH5
Caption: statistically significant increase of Myc in normal compared to tumour tissue (Supplementary file, Fig. **S1**)  Supplementary Information
Genes (26): CRK CXCL16 CXCL2 GON4L HSD17B6 INVS KLC3 LAMP3 MTSS1 MYORG PCNP PDE4B PHC3 PRPF38B RAB33A RYBP SIGLEC1 SLC15A2 SLC39A14 SLC45A3 SORD TLR4 TMEM26 TUT7 ZNF385D ZNF469

Column: 41598_2023_38681_MOESM1_ESM.pdf-371-IPO7
Caption: statistically significant increase of Myc in normal compared to tumour tissue (Supplementary file, Fig. **S1**)  Supplementary Information
Genes (23): ADRA1A ARHGAP17 DPPA4 FHL2 HTR1B ITIH4 KLHL33 LY96 MFAP5 MYNN PIK3C2A PIK3R5 PPIL1 RALGDS RPGR SLC31A1 SNX4 SYNCRIP TMPRSS4 TNFSF8 YIPF1 ZNF256 ZNF676

Column: 41598_2023_38681_MOESM1_ESM.pdf-371-SYT11
Caption: statistically significant increase of Myc in normal compared to tumour tissue (Supplementary file, Fig. **S1**)  Supplementary Information
Genes (25): ARSI C1S CD68 CKS2 CP DCAF10 F2 FHL5 GPATCH2L IL17B IL17F INHBA LOXL3 LRRC42 MYOZ3 PLPP6 PNMA5 RAB2A SLAMF8 TINAGL1 TIPE1 TMC6 TOMM70 XYLT1 ZNF484

Column: 41598_2023_38681_MOESM1_ESM.pdf-371-UPF0639
Caption: statistically significant increase of Myc in normal compared to tumour tissue (Supplementary file, Fig. **S1**)  Supplementary Information
Genes (24): ADCY4 AHDC1 AOC3 BCOR CBLL2 CCNL1 CSPG4 CXorf49B DCLRE1B DLX1 DOC2B H1-0 PRDM1 RAB32 SIK1 SLAMF1 SLIT3 SPOCD1 TFF2 TMEM176B TNXB VIRMA ZFAT ZNF292

Column: 41598_2023_38681_MOESM1_ESM.pdf-371-UCN2
Caption: statistically significant increase of Myc in normal compared to tumour tissue (Supplementary file, Fig. **S1**)  Supplementary Information
Genes (25): ACAD9 BAG4 CHST11 COL13A1 CRIP3 DCAF1 DEFA4 FKTN GDPD5 HRH1 IKZF3 JCAD LAYN LUM NDRG4 PGPEP1L PPFIBP1 PPP1R18 PTCHD4 RPS13 SCN10A SLC39A11 SOCS3 ZMYND15 ZNF572

Column: 41598_2023_38681_MOESM1_ESM.pdf-371-FAIM
Caption: statistically significant increase of Myc in normal compared to tumour tissue (Supplementary file, Fig. **S1**)  Supplementary Information
Genes (24): ARK2C CCL26 CPA3 DAAM2 EHD4 ELOVL4 FPR3 FRMD4A GRN IQCB1 KDM6B KIF9 LRRC37A2 NEDD4 PADI1 PALLD PSG2 RELT SLC12A8 SLC5A4 STAB1 TMEM54 VIT WWTR1

Column: 41598_2023_38681_MOESM1_ESM.pdf-371-FPR1
Caption: statistically significant increase of Myc in normal compared to tumour tissue (Supplementary file, Fig. **S1**)  Supplementary Information
Genes (23): ASTE1 BMAL2 BTN2A2 C4orf51 CARTPT CCL16 DHX36 ECPAS FUT7 GDF7 MTCP1 MYO1C NLRP1 NOL8 NUDT16 QTRT2 SLC1A7 SLC67A1 TET3 TMEM233 TTLL7 ZFP69B ZW10

Column: 41598_2023_38681_MOESM1_ESM.pdf-371-RAB7A
Caption: statistically significant increase of Myc in normal compared to tumour tissue (Supplementary file, Fig. **S1**)  Supplementary Information
Genes (24): ADAM15 ADGRB1 ADGRL3 ARHGAP30 AVPR1B BTBD8 C1R CD1A CD33 CRYBB1 CTSG FIG4 HAMP IL10RA IL5RA KNDC1 P2RY6 PAK1IP1 PILRA RMI2 SLC2A5 SOX5 TREML2 ZBED2

Column: 41598_2023_38681_MOESM1_ESM.pdf-371-IL1RN
Caption: statistically significant increase of Myc in normal compared to tumour tissue (Supplementary file, Fig. **S1**)  Supplementary Information
Genes (24): ACER2 ADAMTS15 ADAP2 AFAP1 ARHGAP45 C19orf38 CCKBR CLDN11 CLDN7 CYFIP1 DDR2 DQX1 FBXO32 GP1BA LPL MAGEL2 MAT2A MRE11 NFASC OR2AE1 PRND PTGFRN SLC9A1 TREM1

Column: 41598_2023_38681_MOESM1_ESM.pdf-371-MEF2D
Caption: statistically significant increase of Myc in normal compared to tumour tissue (Supplementary file, Fig. **S1**)  Supplementary Information
Genes (25): ACSL6 C1QA CCNB3 CDC42EP3 CDH11 COMMD2 GREB1 HTRA3 IL34 IL7R KCNJ5 NCF4 NSUN3 PARP9 PARVA PCM1 PTPN2 RAB6B RSPH9 SCPEP1 SEC14L1 SFRP1 SLC11A1 TMEM167B WNK2

Column: 41598_2023_38681_MOESM1_ESM.pdf-372-KRT1
Caption: statistically significant increase of Myc in normal compared to tumour tissue (Supplementary file, Fig. **S1**)  Supplementary Information
Genes (24): ATP10A CDH6 CHRD DAGLA DEFB1 DPH6 FMN2 HACD2 HDGFL3 IBSP ITGA7 KCNMB1 KIF3C MRC2 MTUS1 MYH9 NR5A1 OR13J1 POSTN QNG1 SERPINE1 SERPINH1 TNFRSF11A TUBB2B

Column: 41598_2023_38681_MOESM1_ESM.pdf-372-CALHM2
Caption: statistically significant increase of Myc in normal compared to tumour tissue (Supplementary file, Fig. **S1**)  Supplementary Information
Genes (24): ANKRD26 ANO1 APOLD1 ARMC1 CC2D2B CTTNBP2NL FNDC1 FRMD4B GSR HTR2B KASH5 LAMA4 LYZ MICAL2 NID2 OR11H4 PHF20L1 PIGA POU2AF1 PPP1R14A RABL3 SAPCD1 SRSF2 STAG1

Column: 41598_2023_38681_MOESM1_ESM.pdf-372-STRBP
Caption: statistically significant increase of Myc in normal compared to tumour tissue (Supplementary file, Fig. **S1**)  Supplementary Information
Genes (25): ANGPTL2 ANTXR1 ARHGAP23 ASPN C1RL CBX2 CD19 CD300C CHST15 DBX1 FILIP1L GGT5 IARS1 KYAT3 LINGO3 MALL MGAT3 PRICKLE2 PSG4 PTGIS RASSF3 RBM12 SNAI1 SYT12 VLDLR

Column: 41598_2023_38681_MOESM1_ESM.pdf-372-CACNA1F
Caption: statistically significant increase of Myc in normal compared to tumour tissue (Supplementary file, Fig. **S1**)  Supplementary Information
Genes (26): ARID1B CAPN14 CAPN8 CCNP CD163 CDV3 CNOT7 CYRIA FAM78A FOXN2 HEPH IL22RA1 KDM4C KRT5 MS4A3 MYEOV MYO5C NT5C1B PLAU RAB27A SAMSN1 TAF2 THBS1 TMEM119 TMEM65 TPSAB1

Column: 41598_2023_38681_MOESM1_ESM.pdf-372-BMP2K
Caption: statistically significant increase of Myc in normal compared to tumour tissue (Supplementary file, Fig. **S1**)  Supplementary Information
Genes (25): ANKDD1A ASAP1 BTLA CCDC191 CCL8 CHMP4C ELF4 EPB41 F2R FERMT3 GBP1 H3-5 LXN NEK4 PDCD1LG2 PRMT2IP PSG3 PSG5 RBMS3 SLC16A6 TADA2A TMEM132E TMOD2 TOPBP1 VSIG4

Column: 41598_2023_38681_MOESM1_ESM.pdf-372-CYP1B1
Caption: statistically significant increase of Myc in normal compared to tumour tissue (Supplementary file, Fig. **S1**)  Supplementary Information
Genes (23): CCR7 CORO2A CYP4B1 EMP2 GLI3 GNAI2 GOLGB1 HEG1 IGFALS LHX6 MAP7D1 NAA50 NOL4L PGAP2 PLA2G2D SIGLEC14 SOBP SULT1B1 TBC1D23 TNFAIP2 TPM4 TRPV2 ZNF471

Column: 41598_2023_38681_MOESM1_ESM.pdf-372-EMILIN1
Caption: statistically significant increase of Myc in normal compared to tumour tissue (Supplementary file, Fig. **S1**)  Supplementary Information
Genes (23): ADGB ARHGAP44 ARMC8 AZIN1 CERCAM CIITA ENTPD2 GOLGA7 HTRA4 IFNK ITIH1 KPNA4 MYH3 OBP2B RGS13 SMARCA1 SPTBN1 TMEM150B VASH1 WASHC5 ZBTB11 ZNF347 ZNF470

Column: 41598_2023_38681_MOESM1_ESM.pdf-372-MOCS1
Caption: statistically significant increase of Myc in normal compared to tumour tissue (Supplementary file, Fig. **S1**)  Supplementary Information
Genes (25): ADAMTS6 AMZ1 ART4 CCDC80 CD200R1 COL10A1 CXCL13 EGFL6 GPR160 GRK5 IL2RA LHFPL6 LMTK1 LTBP1 MN1 P2RX1 PKD2L1 RGS7BP RHBDL2 SH3RF3 SIGLEC6 SLC25A53 TMEM130 TYW1B WNT9A

Column: 41598_2023_38681_MOESM1_ESM.pdf-372-MYO9B
Caption: statistically significant increase of Myc in normal compared to tumour tissue (Supplementary file, Fig. **S1**)  Supplementary Information
Genes (25): ACRBP APPL1 BFSP2 CCL18 CEL CFH CHSY3 CNTNAP1 CSRP1 DGKA EMILIN2 FAM131B FCHSD2 GAPVD1 MCTS2 MXRA8 NCR3LG1 NFATC1 PALMD RIN1 RNF20 SERPIND1 SRL SYNJ2 ZNF229

Column: 41598_2023_38681_MOESM1_ESM.pdf-372-PLEKHO2
Caption: statistically significant increase of Myc in normal compared to tumour tissue (Supplementary file, Fig. **S1**)  Supplementary Information
Genes (26): ALDH1B1 ALPK2 ATG3 CD79B COX6B2 ECM1 FABP5 FN1 FOLR2 GSN HOOK1 IL21R KIAA1755 KIF7 MCMBP MTMR4 PIK3AP1 SDS SEMA7A SERPINA9 SLC1A3 STAG3 SYTL1 TLX2 VCAM1 ZNF880

Column: 41598_2023_38681_MOESM1_ESM.pdf-373-Unnamed_0
Caption: statistically significant increase of Myc in normal compared to tumour tissue (Supplementary file, Fig. **S1**)  Supplementary Information
Genes (6): ATP8B1 CLEC10A FKBP10 OLFML2B SETX SPTBN5

Column: 41598_2023_38681_MOESM1_ESM.pdf-373-TPSB2
Caption: statistically significant increase of Myc in normal compared to tumour tissue (Supplementary file, Fig. **S1**)  Supplementary Information
Genes (24): ACO1 ACP5 ACTN1 ADAM12 CLEC5A CNTN2 CSTA EEIG2 ELN FCRL4 GPR161 GPR176 LILRB5 MEDAG PXDN RAD23B RHEX SULF1 TATDN1 TGFBI THBS2 TMEM39A TNC ZNF660

Column: 41598_2023_38681_MOESM1_ESM.pdf-373-DERL1
Caption: statistically significant increase of Myc in normal compared to tumour tissue (Supplementary file, Fig. **S1**)  Supplementary Information
Genes (26): ABTB1 ADAMTS4 AKNA APOBEC3C CACNA1I CALD1 CCDC171 FAP FMOD GMPS GNL3 INKA2 JCHAIN LMCD1 MCUB MMP14 NECTIN4 NLRP12 NOTCH3 PDCD10 PMP22 SET SNRK STX11 TESK2 TIPARP

Column: 41598_2023_38681_MOESM1_ESM.pdf-373-DLEC1
Caption: statistically significant increase of Myc in normal compared to tumour tissue (Supplementary file, Fig. **S1**)  Supplementary Information
Genes (25): CGAS COL14A1 COL4A2 COL6A3 GALNT6 IGSF10 JAG2 LMOD1 LRRK1 MAP3K12 MFSD11 MS4A2 MST1R NLGN3 OXTR PRPF38A RAB42 RIC1 ROBO2 SERPINF1 SLC2A10 TCF7 TRIM59 TSPAN2 TSR1

Column: 41598_2023_38681_MOESM1_ESM.pdf-373-TGFB1I1
Caption: statistically significant increase of Myc in normal compared to tumour tissue (Supplementary file, Fig. **S1**)  Supplementary Information
Genes (25): ADAMTS12 ADAMTS7 AEBP1 AGPAT4 CNN3 COL3A1 CTHRC1 ECM2 GATA1 GLIPR2 GSDME H3-3B KLHL4 MYH11 MYO7B NLRP8 PODN PRRX1 SKIL SMOC2 SRPX2 TNFRSF17 TREML4 UGT2A1 VGLL3

Column: 41598_2023_38681_MOESM1_ESM.pdf-373-TTF1
Caption: statistically significant increase of Myc in normal compared to tumour tissue (Supplementary file, Fig. **S1**)  Supplementary Information
Genes (25): AKAP5 APOL4 ART5 BST1 CD44 COL1A1 DLX2 ERI1 ERICH1 FOXO3 HIP1 IL10RB KRTAP1-5 KRTAP5-4 LSAMP LTBP4 MAK POMK PPP1R16B PRSS35 R3HCC1L TLNRD1 TM6SF1 TMEM200B ZNG1F

Column: 41598_2023_38681_MOESM1_ESM.pdf-373-CCL13
Caption: statistically significant increase of Myc in normal compared to tumour tissue (Supplementary file, Fig. **S1**)  Supplementary Information
Genes (24): ACTA2 CD70 COL4A1 CORO1C CSF1 FEZ1 FNDC3B FOXO3B GPR143 IKBKB KAT6A MCAM MICAL2 NBPF3 NFYA NOM1 OSBPL11 OSR2 RPGRIP1 SH3PXD2A SYNPO2 UHRF2 VWA7 WFDC1

Column: 41598_2023_38681_MOESM1_ESM.pdf-373-FXYD1
Caption: statistically significant increase of Myc in normal compared to tumour tissue (Supplementary file, Fig. **S1**)  Supplementary Information
Genes (24): B4GALT1 BCL11B CARS1 CAVIN1 CD109 CEBPG CYB5R2 GJC1 HSPG2 ISLR MRGPRF MYL9 NRXN2 PADI2 PIK3CD POU2F2 PRTFDC1 SLC24A3 SPICE1 SYT13 TAGLN TNNT3 ZNF382 ZNF681

Column: 41598_2023_38681_MOESM1_ESM.pdf-373-AKAP2
Caption: statistically significant increase of Myc in normal compared to tumour tissue (Supplementary file, Fig. **S1**)  Supplementary Information
Genes (24): BNIP3L CALB2 CILP2 CNN1 ENTPD7 FAM120A FCRL5 GTF3C4 HTR1F IL24 KCNQ4 KIRREL1 MYOM1 PDE3A PDLIM3 PHLDB1 PHYHIP PRELP PTCRA SNAI2 SYNE3 TIMP1 TRAM2 UBA3

Column: 41598_2023_38681_MOESM1_ESM.pdf-373-CD27
Caption: statistically significant increase of Myc in normal compared to tumour tissue (Supplementary file, Fig. **S1**)  Supplementary Information
Genes (21): B4GALT4 CALHM5 CHST1 COXFA4L3 EOMES FAM180A FCRL3 GALNT5 GLE1 HSPB6 LEP LILRA6 MMP28 NAV2 NCF1 PAPPA PCSK5 PLTP RHPN2 S100B SEC22A

Column: 41598_2023_38681_MOESM1_ESM.pdf-373-FOXF2
Caption: statistically significant increase of Myc in normal compared to tumour tissue (Supplementary file, Fig. **S1**)  Supplementary Information
Genes (18): ACTG2 ADAMTS10 ADGRA2 COL1A2 EDIL3 ELAPOR1 HDC LDB3 PITPNC1 PLAA PLEKHG2 PRRT4 RB1CC1 SARM1 SPAG1 TPM2 VCAN ZNF135

Column: 41598_2023_38681_MOESM1_ESM.pdf-374-Unnamed_0
Caption: statistically significant increase of Myc in normal compared to tumour tissue (Supplementary file, Fig. **S1**)  Supplementary Information
Genes (16): C11orf58 C20orf204 CDHR1 CELF1 CFAP54 DPYSL3 DSC2 HCAR3 LIF RBM18 SLAMF7 SPATC1 STK3 USP48 ZNF586 ZNF8

Column: 41598_2023_38681_MOESM1_ESM.pdf-374-PFKFB1
Caption: statistically significant increase of Myc in normal compared to tumour tissue (Supplementary file, Fig. **S1**)  Supplementary Information
Genes (23): CBLB COL5A2 DTX4 EEF1A2 FASLG FBN2 GNB4 GPRC5A ISLR2 KLHL6 KRT17 LGALS7B MAB21L2 METTL27 NPFFR2 NPPA NXF1 PDLIM4 PGBD4 SLC2A3 SSRP1 TVP23A VWA5B2

Column: 41598_2023_38681_MOESM1_ESM.pdf-374-TRMT12
Caption: statistically significant increase of Myc in normal compared to tumour tissue (Supplementary file, Fig. **S1**)  Supplementary Information
Genes (22): AOX1 CEP89 DCAF12 DCLK3 DNAH3 FCGR2C GPR141 HHIPL1 IMPG1 KRT79 LRP5 MTF2 NIBAN2 PATL1 PCDHGA3 PHF8 SAA4 TIGIT TREH ZNF658 ZNF691 ZNF782

Column: 41598_2023_38681_MOESM1_ESM.pdf-374-ADA
Caption: statistically significant increase of Myc in normal compared to tumour tissue (Supplementary file, Fig. **S1**)  Supplementary Information
Genes (25): ACAT2 ACSL5 ADAM19 ADAM7 ADAMTS2 C1QL4 CLDN6 CPN1 CTNND1 ESR2 FCAR GDPD3 GLOD5 HLA-DQB1 KLRK1 LRRC15 MARCKSL1 MEX3B PKIA PLXDC1 PRDM8 RASSF2 TEX10 TKT ZNF80

Column: 41598_2023_38681_MOESM1_ESM.pdf-374-MDK
Caption: statistically significant increase of Myc in normal compared to tumour tissue (Supplementary file, Fig. **S1**)  Supplementary Information
Genes (24): ACKR1 ADAM2 ARF4 ARHGAP31 CFAP96 CYP4A22 CYRIB DLK2 GMEB1 GNB1 GPR183 HAUS2 HPSE MGST1 MMP7 MORC2 PABPC1 PLK3 PROSER3 RCE1 SAA2 SLC25A52 TNFAIP6 UPF3B

Column: 41598_2023_38681_MOESM1_ESM.pdf-374-C11orf88
Caption: statistically significant increase of Myc in normal compared to tumour tissue (Supplementary file, Fig. **S1**)  Supplementary Information
Genes (24): ATM AUH CLCN6 CNGB1 DAPP1 ELF2 FAM76B HNRNPC JMJD7-PLA2G4B LOXL2 MCHR1 MYBPC2 NFKB1 NNAT PRRT2 PUM3 SGPL1 SIK2 SLURP1 SPACA6 TSPAN19 UGCG USP1 ZSCAN10

Column: 41598_2023_38681_MOESM1_ESM.pdf-374-SLC2A14
Caption: statistically significant increase of Myc in normal compared to tumour tissue (Supplementary file, Fig. **S1**)  Supplementary Information
Genes (20): AGER AKAP12 BIRC3 C21orf91 CCIN CHMP5 CLDN14 ECEL1 GIPC2 HNRNPR ITLN1 NSD2 PDGFRL PDXDC1 PPP2R2A PTPDC1 SIAH1 SNRNP40 TJP2 WDR5B

Column: 41598_2023_38681_MOESM1_ESM.pdf-374-UBR5
Caption: statistically significant increase of Myc in normal compared to tumour tissue (Supplementary file, Fig. **S1**)  Supplementary Information
Genes (23): APOL6 AQP1 C4orf46 CCRL2 CELF5 CPXM1 CXCR4 DNAH1 GFOD1 GGH IER5 MELTF MORF4L1 PARP6 POLE3 PPP1R1A RDH5 SLC28A1 SLC7A3 TLE1 UBAP2 ZNF567 ZNF705A

Column: 41598_2023_38681_MOESM1_ESM.pdf-374-GLIPR1
Caption: statistically significant increase of Myc in normal compared to tumour tissue (Supplementary file, Fig. **S1**)  Supplementary Information
Genes (25): ATP2A1 C4A C6 CDC26 CH25H COL5A1 CST7 CWF19L2 GPR173 IGSF1 MC1R MTAP NAA35 PENK POU2F3 QSOX2 RAB41 RBMXL1 RIMS3 RNF183 SPSB1 TEAD2 TRAF2 ZNF436 ZNF785

Column: 41598_2023_38681_MOESM1_ESM.pdf-374-ITPRIP
Caption: statistically significant increase of Myc in normal compared to tumour tissue (Supplementary file, Fig. **S1**)  Supplementary Information
Genes (22): BMP2 CDCA4 DDB2 DLL4 HAPLN3 IRAK2 ISY1 MYF6 PABPC3 PRDM10 PTP4A3 RINL RMDN3 RRAD RTL3 SEC11C SLCO5A1 SMC5 SPPL2A TMEM44 TRPM6 UBA6

Column: 41598_2023_38681_MOESM1_ESM.pdf-374-EIF2C2
Caption: statistically significant increase of Myc in normal compared to tumour tissue (Supplementary file, Fig. **S1**)  Supplementary Information
Genes (7): CHST6 COL15A1 GFI1 GNG10 IGFBP2 PKP1 PSD3
